Paper: PMC11986537
Source: Rummagene, which extracts columns of genes from supplementary tables. Genes are given as human symbols even where the study used another organism, and not in the table's order.

Column: mmc3.xlsx-A_CVs_protein_across_QC_and_HC-Unnamed_4
Genes (328): A1BG A2M ABI3BP ADAMDEC1 ADAMTS13 ADAMTSL4 ADGRF5 ADIPOQ AFM AGT AHSG ALB ALCAM ALDH9A1 ALDOA ALDOB AMBP AMY2A ANG ANGPTL3 ANPEP ANTXR2 AOC3 APCS APMAP APOA1 APOA2 APOA4 APOB APOC1 APOC2 APOC3 APOC4 APOD APOE APOF APOH APOL1 APOM ATRN AZGP1 B2M B4GALT1 BCHE BST1 BTD C1QA C1QB C1QC C1R C1RL C1S C1orf56 C2 C3 C4A C4B C4BPA C4BPB C5 C6 C7 C8A C8B C8G C9 CA1 CA2 CACNA2D1 CAMP CAT CD14 CD163 CD248 CD44 CD55 CD5L CD93 CDH1 CDH13 CDH5 CETP CFB CFD CFH CFHR1 CFHR2 CFHR3 CFHR4 CFHR5 CFI CFP CHL1 CLEC3B CLU CNDP1 COL18A1 COL6A3 COLEC10 COLEC11 COMP CP CPB2 CPN1 CPN2 CRISP3 CRP CRTAC1 CSF1R CST3 CST6 CTBS CTSB CTSD DAG1 DBH DPP4 DSG2 ECM1 EFEMP1 ENPP2 F10 F11 F12 F13A1 F13B F2 F5 F7 F9 FAH FBLN1 FBLN5 FBN1 FCGBP FCGR2A FCN2 FCN3 FETUB FGA FGB FGG FGL1 FLNA FN1 FUCA1 FUCA2 GAPDH GC GGH GLIPR2 GNPTG GP1BA GPLD1 GPX3 GRN GSN GSR GSTO1 H6PD HABP2 HBA1 HBB HBD HGFAC HLA-A HP HPR HPX HRG HSP90B1 HSPA5 HSPG2 HYOU1 ICAM1 ICOSLG IGF1 IGF2 IGF2R IGFALS IGFBP2 IGFBP3 IGFBP4 IGFBP5 IGFBP6 IGFBP7 IGLL1 IGLL5 IL1RAP IL6ST INHBC ISLR ITGA6 ITGB1 ITIH1 ITIH2 ITIH3 ITIH4 ITLN1 JCHAIN KIT KLKB1 KNG1 LAMP1 LAMP2 LBP LCAT LCP1 LDHA LDHB LGALS3 LGALS3BP LILRA3 LOC102724971 LPA LRG1 LRP1 LTF LUM LYVE1 LYZ MAN1A1 MAN2A1 MASP1 MASP2 MBL2 MCAM MGP MINPP1 MMP2 MMRN1 MMRN2 MRC1 MST1 NAGLU NCAM1 NID1 NRP1 OAF OGN OIT3 OLFM1 ORM1 ORM2 P4HB PCOLCE PCSK9 PCYOX1 PEBP4 PEPD PF4 PFN1 PGLYRP2 PI16 PIGR PKM PLA2G7 PLG PLTP PLXDC2 PON1 PON3 POSTN PPBP PRDX2 PRG2 PRG4 PROC PROCR PROS1 PROZ PRSS3 PTGDS PTPRG PTPRJ PVR PZP QSOX1 RARRES2 RBP4 RNASE1 RNASE4 ROBO4 S100A8 S100A9 SAA1 SAA2 SAA4 SELENOP SELL SERPINA1 SERPINA10 SERPINA11 SERPINA3 SERPINA4 SERPINA5 SERPINA6 SERPINA7 SERPINC1 SERPIND1 SERPINF1 SERPINF2 SERPING1 SFTPB SHBG SOD3 SPARCL1 SPP2 SSC5D ST3GAL6 TF TFPI TFRC TGFBI THBS1 THBS4 TIMP1 TLN1 TNC TNXB TPP2 TTR VASN VCAM1 VCL VNN1 VTN VWF

Column: mmc3.xlsx-B_Quantified_proteins_cohorts-Unnamed_4; mmc3.xlsx-C_Imputed_protein_table-Unnamed_4; mmc3.xlsx-J_WGCNA-Results_from_weighted_gene_co-expression_network_analysis_WGCNA_analysis_performed_pearson_correlation_matrix_yellow_determined_based_on_all_samples_in_the_study
Genes (472): A1BG A2M ABI3BP ACTA1 ACTN1 ACTR2 ADA2 ADAMDEC1 ADAMTS13 ADAMTSL2 ADAMTSL4 ADGRF5 ADGRG6 ADIPOQ AFM AGT AHSG ALB ALCAM ALDH9A1 ALDOA ALDOB AMBP AMY2A ANG ANGPTL3 ANGPTL6 ANPEP ANTXR2 AOC3 APCS APMAP APOA1 APOA2 APOA4 APOA5 APOB APOC1 APOC2 APOC3 APOC4 APOD APOE APOF APOH APOL1 APOM ARHGDIB ASGR2 ATRN AZGP1 B2M B4GALT1 BASP1 BCHE BPIFB1 BST1 BTD C1QA C1QB C1QC C1R C1RL C1S C1orf56 C2 C3 C4A C4B C4BPA C4BPB C5 C6 C7 C8A C8B C8G C9 CA1 CA2 CACNA2D1 CALR CAMP CAP1 CAPNS1 CAT CAVIN2 CCL14 CCL18 CCN5 CD14 CD163 CD248 CD44 CD55 CD59 CD5L CD93 CDH1 CDH13 CDH2 CDH5 CDHR2 CEP192 CES1 CETP CFB CFD CFH CFHR1 CFHR2 CFHR3 CFHR4 CFHR5 CFI CFL1 CFP CHGA CHI3L1 CHL1 CLEC3B CLU CNDP1 COL18A1 COL1A1 COL3A1 COL6A1 COL6A3 COLEC10 COLEC11 COMP CORO1A CP CPB2 CPN1 CPN2 CRISP3 CRP CRTAC1 CSF1 CSF1R CST3 CST6 CTBS CTSB CTSD CTSG CTSS CTSZ DAG1 DBH DDT DKK3 DPP4 DSG2 ECM1 EFEMP1 EFEMP2 ELANE ENO1 ENPP2 ERAP1 F10 F11 F12 F13A1 F13B F2 F5 F7 F8 F9 FABP4 FAH FBLN1 FBLN5 FBN1 FCGBP FCGR2A FCGR3A FCN2 FCN3 FERMT3 FETUB FGA FGB FGG FGL1 FLNA FN1 FSTL1 FUCA1 FUCA2 GANAB GAPDH GC GGH GLIPR2 GNPTG GOLM1 GP1BA GP1BB GP5 GP9 GPI GPLD1 GPX3 GRN GSN GSR GSS GSTO1 H4C1 H6PD HABP2 HAMP HBA1 HBB HBD HGFAC HLA-A HLA-C HP HPR HPSE HPX HRG HSP90AA1 HSP90AB1 HSP90B1 HSPA5 HSPA8 HSPB1 HSPG2 HTRA1 HYOU1 ICAM1 ICAM2 ICOSLG IGF1 IGF2 IGF2R IGFALS IGFBP2 IGFBP3 IGFBP4 IGFBP5 IGFBP6 IGFBP7 IGLL1 IGLL5 IL1RAP IL6ST ILK INHBC INHBE ISLR ITGA2B ITGA6 ITGB1 ITGB3 ITIH1 ITIH2 ITIH3 ITIH4 ITLN1 JCHAIN KIT KLKB1 KNG1 LAMB1 LAMP1 LAMP2 LBP LCAT LCN2 LCP1 LDHA LDHB LGALS1 LGALS3 LGALS3BP LILRA3 LIMS1 LMAN2 LOC102724971 LPA LRG1 LRP1 LTA4H LTBP1 LTF LUM LYVE1 LYZ MAN1A1 MAN2A1 MASP1 MASP2 MB MBL2 MCAM MGP MINPP1 MMP14 MMP2 MMP9 MMRN1 MMRN2 MPO MRC1 MSLN MSN MST1 MYH9 MYL6 MYL9 NAGLU NCAM1 NID1 NOTCH3 NPC2 NRP1 NUCB1 OAF OGN OIT3 OLFM1 ORM1 ORM2 P4HB PARVB PCOLCE PCSK9 PCYOX1 PDIA3 PDLIM1 PEBP4 PEPD PF4 PFN1 PGD PGK1 PGLYRP1 PGLYRP2 PI16 PIGR PKM PLA2G7 PLEK PLG PLTP PLXDC2 PON1 PON3 POSTN PPBP PPIA PPIB PRDX2 PRDX6 PRG2 PRG4 PRKCSH PROC PROCR PROS1 PROZ PRSS3 PRTN3 PSAP PSMA1 PSMA3 PSMA4 PSMA5 PSMA6 PSMB1 PSMB2 PTGDS PTPRF PTPRG PTPRJ PVR PZP QSOX1 RAP1A RAP1B RARRES2 RBP4 RNASE1 RNASE2 RNASE4 ROBO4 RSU1 S100A4 S100A8 S100A9 SAA1 SAA2 SAA4 SCGB3A1 SELENOP SELL SELP SEMA4B SERPINA1 SERPINA10 SERPINA11 SERPINA3 SERPINA4 SERPINA5 SERPINA6 SERPINA7 SERPINB1 SERPINC1 SERPIND1 SERPINF1 SERPINF2 SERPING1 SFTPB SH3BGRL3 SHBG SLC3A2 SOD2 SOD3 SPARC SPARCL1 SPINK1 SPP1 SPP2 SSC5D ST3GAL6 SVEP1 TAGLN2 TALDO1 TF TFPI TFRC TGFBI THBS1 THBS4 TIMP1 TIMP2 TKT TLN1 TMSB4X TNC TNXB TPI1 TPM3 TPM4 TPP2 TSKU TTR TUBA1C TUBA4A TUBB1 TYMP UGP2 VASN VCAM1 VCAN VCL VNN1 VSIG4 VTN VWF WARS1 WDR1 YWHAE YWHAZ ZYX

Column: mmc3.xlsx-D_BLEEDS_INRcorrelatie-correlation_of_the_INR_values_from_the_patients_in_the_BLEED_cohort_to_protein_levels_based_on_non-imputed_values
Genes (471): A1BG A2M ABI3BP ACTA1 ACTN1 ACTR2 ADA2 ADAMDEC1 ADAMTS13 ADAMTSL2 ADAMTSL4 ADGRF5 ADGRG6 ADIPOQ AFM AGT AHSG ALB ALCAM ALDH9A1 ALDOA ALDOB AMBP AMY2A ANG ANGPTL3 ANGPTL6 ANPEP ANTXR2 AOC3 APCS APMAP APOA1 APOA2 APOA4 APOA5 APOB APOC1 APOC2 APOC3 APOC4 APOD APOE APOF APOH APOL1 APOM ARHGDIB ASGR2 ATRN AZGP1 B2M B4GALT1 BASP1 BCHE BPIFB1 BST1 BTD C1QA C1QB C1QC C1R C1RL C1S C1orf56 C2 C3 C4A C4B C4BPA C4BPB C5 C6 C7 C8A C8B C8G C9 CA1 CA2 CACNA2D1 CALR CAMP CAP1 CAPNS1 CAT CAVIN2 CCL14 CCL18 CCN5 CD14 CD163 CD248 CD44 CD55 CD59 CD5L CD93 CDH1 CDH13 CDH2 CDH5 CDHR2 CEP192 CES1 CETP CFB CFD CFH CFHR1 CFHR2 CFHR3 CFHR4 CFHR5 CFI CFL1 CFP CHGA CHI3L1 CHL1 CLEC3B CLU CNDP1 COL18A1 COL1A1 COL3A1 COL6A1 COL6A3 COLEC10 COLEC11 COMP CORO1A CP CPB2 CPN1 CPN2 CRISP3 CRP CRTAC1 CSF1 CSF1R CST3 CST6 CTBS CTSB CTSD CTSG CTSS CTSZ DAG1 DBH DDT DKK3 DPP4 DSG2 ECM1 EFEMP1 EFEMP2 ELANE ENO1 ENPP2 ERAP1 F10 F11 F12 F13A1 F13B F2 F5 F7 F8 FABP4 FAH FBLN1 FBLN5 FBN1 FCGBP FCGR2A FCGR3A FCN2 FCN3 FERMT3 FETUB FGA FGB FGG FGL1 FLNA FN1 FSTL1 FUCA1 FUCA2 GANAB GAPDH GC GGH GLIPR2 GNPTG GOLM1 GP1BA GP1BB GP5 GP9 GPI GPLD1 GPX3 GRN GSN GSR GSS GSTO1 H4C1 H6PD HABP2 HAMP HBA1 HBB HBD HGFAC HLA-A HLA-C HP HPR HPSE HPX HRG HSP90AA1 HSP90AB1 HSP90B1 HSPA5 HSPA8 HSPB1 HSPG2 HTRA1 HYOU1 ICAM1 ICAM2 ICOSLG IGF1 IGF2 IGF2R IGFALS IGFBP2 IGFBP3 IGFBP4 IGFBP5 IGFBP6 IGFBP7 IGLL1 IGLL5 IL1RAP IL6ST ILK INHBC INHBE ISLR ITGA2B ITGA6 ITGB1 ITGB3 ITIH1 ITIH2 ITIH3 ITIH4 ITLN1 JCHAIN KIT KLKB1 KNG1 LAMB1 LAMP1 LAMP2 LBP LCAT LCN2 LCP1 LDHA LDHB LGALS1 LGALS3 LGALS3BP LILRA3 LIMS1 LMAN2 LOC102724971 LPA LRG1 LRP1 LTA4H LTBP1 LTF LUM LYVE1 LYZ MAN1A1 MAN2A1 MASP1 MASP2 MB MBL2 MCAM MGP MINPP1 MMP14 MMP2 MMP9 MMRN1 MMRN2 MPO MRC1 MSLN MSN MST1 MYH9 MYL6 MYL9 NAGLU NCAM1 NID1 NOTCH3 NPC2 NRP1 NUCB1 OAF OGN OIT3 OLFM1 ORM1 ORM2 P4HB PARVB PCOLCE PCSK9 PCYOX1 PDIA3 PDLIM1 PEBP4 PEPD PF4 PFN1 PGD PGK1 PGLYRP1 PGLYRP2 PI16 PIGR PKM PLA2G7 PLEK PLG PLTP PLXDC2 PON1 PON3 POSTN PPBP PPIA PPIB PRDX2 PRDX6 PRG2 PRG4 PRKCSH PROC PROCR PROS1 PROZ PRSS3 PRTN3 PSAP PSMA1 PSMA3 PSMA4 PSMA5 PSMA6 PSMB1 PSMB2 PTGDS PTPRF PTPRG PTPRJ PVR PZP QSOX1 RAP1A RAP1B RARRES2 RBP4 RNASE1 RNASE2 RNASE4 ROBO4 RSU1 S100A4 S100A8 S100A9 SAA1 SAA2 SAA4 SCGB3A1 SELENOP SELL SELP SEMA4B SERPINA1 SERPINA10 SERPINA11 SERPINA3 SERPINA4 SERPINA5 SERPINA6 SERPINA7 SERPINB1 SERPINC1 SERPIND1 SERPINF1 SERPINF2 SERPING1 SFTPB SH3BGRL3 SHBG SLC3A2 SOD2 SOD3 SPARC SPARCL1 SPINK1 SPP1 SPP2 SSC5D ST3GAL6 SVEP1 TAGLN2 TALDO1 TF TFPI TFRC TGFBI THBS1 THBS4 TIMP1 TIMP2 TKT TLN1 TMSB4X TNC TNXB TPI1 TPM3 TPM4 TPP2 TSKU TTR TUBA1C TUBA4A TUBB1 TYMP UGP2 VASN VCAM1 VCAN VCL VNN1 VSIG4 VTN VWF WARS1 WDR1 YWHAE YWHAZ ZYX

Column: mmc3.xlsx-E_COVIDclinicalcorrelatio-E
Genes (47): ALB ALDOB ANPEP APOA2 BCHE C8B CD248 CD44 CD93 CFD CFHR5 COL6A3 CRP CST3 CTSZ F11 FAH FGA FGB FGG GAPDH GSN HRG IGFBP6 LRG1 MB PCOLCE PFN1 PON3 PPBP PSMA1 PSMA3 PSMB1 PSMB2 PVR RNASE4 SAA2 SELENOP SERPINA3 SERPINA4 SERPINA7 SPINK1 SVEP1 TALDO1 TF THBS1 VTN

Column: mmc3.xlsx-F_Statistics_controls-Unnamed_10; mmc3.xlsx-G_Statistics_controls_overlap-Unnamed_14
Genes (243): ACTA1 ACTN1 ACTR2 ADAMDEC1 ADAMTSL4 ADGRF5 ADIPOQ AHSG ALB ALDH9A1 ALDOA ALDOB ANTXR2 APOA1 APOA2 APOA4 APOC1 APOD APOL1 APOM ASGR2 ATRN B2M B4GALT1 BCHE C1orf56 C9 CA1 CALR CAMP CAP1 CAT CAVIN2 CCL14 CCL18 CD163 CD248 CD59 CDH13 CDH2 CDHR2 CES1 CETP CFHR1 CFHR2 CFHR3 CFHR5 CFL1 CHGA CHI3L1 CHL1 CLEC3B CNDP1 COL1A1 COMP CORO1A CRISP3 CRP CRTAC1 CSF1 CST3 CST6 CTSB CTSD CTSG CTSZ DAG1 DBH DDT DPP4 EFEMP2 ELANE ENO1 F10 F13A1 F7 FABP4 FAH FBLN5 FCGR2A FCGR3A FERMT3 FGA FGL1 FLNA FSTL1 GAPDH GNPTG GOLM1 GP1BB GP9 GPI GPLD1 GRN GSN GSR GSS GSTO1 H4C1 HAMP HP HPR HPSE HSP90B1 HSPA8 HSPB1 HYOU1 ICAM1 ICAM2 IGF1 IGF2R IGFALS IGFBP2 IGFBP3 IGFBP4 IGFBP5 IL1RAP ILK ISLR ITGA2B ITGB1 ITGB3 ITIH3 KIT LBP LCN2 LCP1 LDHA LGALS1 LGALS3BP LILRA3 LMAN2 LPA LRG1 LTA4H LTF MB MCAM MMP14 MMP9 MMRN1 MMRN2 MPO MRC1 MSLN MSN MYH9 MYL6 MYL9 NID1 NPC2 NUCB1 OAF OIT3 ORM1 PARVB PCOLCE PDIA3 PDLIM1 PEBP4 PF4 PFN1 PGD PGK1 PGLYRP1 PGLYRP2 PI16 PIGR PKM PLEK PON1 PON3 PPBP PPIA PPIB PRDX2 PRDX6 PRG2 PRKCSH PROC PROZ PRTN3 PSAP PSMA1 PSMA4 PSMA5 PSMA6 PSMB2 PTGDS PTPRJ PZP RAP1A RAP1B RARRES2 RNASE1 RNASE2 RSU1 S100A8 S100A9 SAA1 SAA2 SERPINA11 SERPINA3 SERPINA4 SERPINA5 SFTPB SH3BGRL3 SHBG SOD3 SPARC SPINK1 SPP1 SPP2 SVEP1 TAGLN2 TALDO1 TFPI THBS1 THBS4 TIMP1 TKT TLN1 TMSB4X TNC TNXB TPM3 TPM4 TPP2 TSKU TUBA1C TUBA4A TUBB1 TYMP UGP2 VCAM1 VCAN VCL VNN1 VSIG4 VWF WDR1 YWHAZ ZYX

Column: mmc3.xlsx-H_Statistics_within_cohorts-Unnamed_10; mmc3.xlsx-I_Overlap_statistics_cohorts-Unnamed_8
Genes (18): CD248 CDH13 CDHR2 CTSB CTSG DDT H4C1 HYOU1 LCN2 LMAN2 LTF MMP9 MRC1 SERPINA11 SPINK1 SPP1 THBS4 VSIG4
